Source: Rummagene, which extracts columns of genes from supplementary tables. Genes are given as human symbols even where the study used another organism, and not in the table's order.

Genes (134): ARSJ ATF3 BCOR BHLHE40 BTG2 CALD1 CAV1 CAV2 CCL2 CCN1 CCN2 CCND1 CCNL1 CEBPB CITED2 COL4A1 CORO1C CREM CRISPLD2 CSRNP1 CX3CL1 CXCL3 DCBLD2 DDX21 DKK1 DUSP1 DUSP5 DUSP6 EFEMP1 EGR1 EGR3 ELL2 EPHA2 ETS2 F2RL1 F3 FLG FOS FOSB FOSL1 FOSL2 FOXC1 FOXC2 FST FXR1 GADD45B GBP1 GEM GLIPR1 HBEGF HES1 HIF1A HIVEP2 HMGCR HMGCS1 ID1 IER3 IL6 ING2 INSIG1 JARID2 JUN JUNB JUND KLF10 KLF2 KLF6 KLHL21 LDLR LIMA1 MAFF MAP2K3 MBNL1 MBNL2 MCL1 MYBL1 NAA15 NAB2 NAMPT NCOA7 NFIB NFKBIA NFKBIZ NPTX1 NR4A1 NR4A2 NR4A3 P3H2 PALLD PER1 PIAS1 PLAT PLAU PLOD2 PMAIP1 PNPLA3 PTP4A1 RBMS1 RCAN1 RRAD RUNX3 SAMD4A SDC4 SERTAD2 SGK1 SLC20A1 SLC2A3 SLC7A5 SNAI1 SNAI2 SOD2 SOX13 SPEN SRF SRFBP1 TBX3 TFPI2 TGFB2 THOC1 TIPARP TNFAIP2 TNFAIP3 TOP1 TRIB1 TSC22D1 TUBB UGCG VCL YY1 ZBTB21 ZFP36 ZFP36L1 ZFP36L2 ZSWIM6
Column: 12862_2015_327_MOESM6_ESM.xlsx-Induced-Genes

Genes (17): EGF EGFR ELK1 FOS JAK1 JUN MAP2K1 MAP2K4 MAPK1 MAPK3 MAPK8 PIK3CA PLCG1 RAF1 SOS1 STAT1 STAT3
Column: 12862_2015_327_MOESM6_ESM.xlsx-Transducers-Genes

Paper: PMC4362643
